Paper: PMC3591271
Gene lists read by software from the paper's tables and supplementary files (Rummagene). Names were converted to human gene symbols, whatever the organism studied; row order is not kept.

Column: pgen.1003311.s016.xls-miR191_425_vs_oligonucleotide_c-gene_modulated_p-value_001_and_Fold_change_1_5_by_the_overexpression_of_miR-191_425_in_MDA-MB-231_72hrs_after_transfection
Caption: the target genes of miR-191 and miR-425 obtained from the prediction program Targetscan v5.2 (**Table S2**)  Gene expression signature of miR-191 and miR-425 in MDA-MB-231 cells. All modulates genes with a fold change and p-value higher of 1.5 and 0.05 were reported. Modulated targets were obtained by comparison between miR-down-modulated gene list and Tagetscan predicted targets.(XLS)  Click here for additional data file
Genes (1146): BCL11A RAB11FIP4 WDR77 HTATIP2 ITFG2 EAF2 AGL LTBR SLC39A7 VAMP7 ARID5B HINT3 SEMA3C SOCS7 HELLS SIPA1L1 UBR3 STXBP4 RPH3AL TMEM47 FNDC3B GSAP KLC1 CEL SLC7A5 MYO5A ACTR5 MIB1 HCCS AZIN1 F11R AFF4 CAB39L FOSL2 CDC5L CRKL TMEM248 RBM26 KLF7 CYP2R1 SEC24A MCOLN1 EIF4E UQCC1 USE1 DARS1 DDX10 ABHD2 ANXA2 MAPK1IP1L AK9 ELOVL7 KPNA3 SLC35B3 MOCOS LYRM7 STAT3 SAP130 PYM1 CDC42 NUDT4 USP25 HABP4 CHN2 FNIP2 SARNP SEMA3A WDR33 JADE2 ELOVL6 ADAMTS5 SMARCE1 HDLBP RTL5 BNIP3L SS18 ANKRD46 AK2 C1GALT1 ARGLU1 NASP RTF2 XRCC4 PPP2R2D CHST5 ANAPC10 WDFY1 SLC35F2 SGO1 USP15 SHROOM2 SMIM8 CYB5B PTGR1 VAPA ANKLE2 PTEN FBXL20 ARL8B PIGL SRPX PPM1F ZBTB2 LIN28B ANXA7 KITLG SETD5 PBDC1 LYPD1 SULT2A1 CRELD2 PARD3 POMT2 SFXN4 SPTBN1 CEP68 CHRAC1 ATPSCKMT ARPC4 ALDH5A1 TMEM42 PKP4 C1orf115 JUN PPP2CB ANKRD26 SLC7A1 SH3GL1 NFYA PDLIM7 UBE2G2 DNAJB12 ZDHHC21 KCNJ4 MRPL19 GPR137B ZBTB18 IDH3G CEMIP2 SYNDIG1 RBM3 NEK9 CBL SRR TRDMT1 ZBTB9 GLRX RAB31 FBXO3 CRIPT SDC2 PLD5 RNF187 PRDM13 SENP6 LPAR6 ECE1 HNRNPD CBX6 LSM14B RNF125 SNRPC CANX TPM1 YLPM1 MFSD8 LRRC37A AEN SMC1A NOL11 GALNT16 DDIAS ZDHHC3 OCRL SP3 SAT1 STBD1 SYPL1 DPH3 STAT6 SMCHD1 MRPS14 USP6NL IFT70A PRSS23 CAMK2G MTURN MBOAT2 TYW5 ISG15 MSRB1 SMARCA1 TMBIM4 RBBP6 WWTR1 ESCO2 EXOC5 CDK2AP2 LEPR IBA57 CARM1 STEEP1 RANGRF CFD PXYLP1 DYRK2 ERP44 RAB8B DCLK1 COQ9 BLCAP PCDH7 RRP36 ANAPC4 ELAVL1 LRRC47 C12orf57 CSNK1D ABHD12 BRD9 GRIPAP1 METTL25 WDR6 CTNNB1 C22orf39 RAB11FIP3 DISP1 KLHL3 AKIP1 ZNF202 ABHD13 UAP1L1 PTPRJ FZD6 NSD2 DDHD1 XK REPS2 SWAP70 DCAF17 ANK3 RNF130 TMEM64 NKAP ARHGAP18 CBS CFAP20 CENPN EPSTI1 METTL1 ZFPM2 CALML4 ITGA6 LBH CCDC3 DNAJC27 FEM1B RPS27L PUS7L ZFYVE16 VAMP1 CZIB NANP VPS26B CPLANE1 PLEKHA8 ARL15 TMEM67 PALS1 PKIA GNA13 PMEPA1 STX6 PURB TBL1XR1 RIGI EFR3A CELF1 PHLDA2 MYO1D RNF170 TMEM109 SLC16A9 RFC5 ZNF738 HLA-E TPP1 CAPRIN1 BAX TAF11 PGGT1B SPATA2 NMRAL1 VSNL1 UTP25 KIF3C MAML1 ZNF711 TSLIG3B TBC1D9 LANCL2 MIEF1 ZNF846 FANCF BTBD7 ANKEF1 FZR1 TMEFF2 GAMT RNFT1 TMEM135 INTS13 EIF2S2 SEC62 ENKD1 KCTD12 C11orf71 KCNS3 USP9X VHL RBCK1 FTSJ1 HILPDA C6orf120 ZNF77 LSM11 RDX KIAA0930 PRKAG2 TFRC ZNF512B ZNF35 REEP3 SHLD1 PCYT1A LOX ZNF397 NCBP2 RTCA TRMT1L COMMD10 PHYH PPM1B ARRB1 MYEF2 ASRGL1 VASH1 MOSMO TAF1D ZNF618 MIMS2 UQCR11 C2orf76 C1QTNF2 MFAP3L AGPAT3 ZKSCAN2 SLC25A51 FOXJ3 BKGD STAT1 CLPX SLC35G1 EEF1AKMT1 INPP5D RSAD2 TBC1D16 ETF1 SLC25A44 KLRG2 ZNF853 TRIQK ANKRD11 HMOX1 MGAT4A CCDC68 NT5E GCLM STRIP1 ST3GAL3 FECH RBM47 UROS CLEC3B GINS1 CMTM4 DNLZ UGCG UTP23 PPIF RGS20 SRSF6 CCNE2 ANAPC16 SLC2A3 FZD1 PDZRN3 MARK1 ERMP1 HRK TRNT1 SLC4A5 KLHL7 RHNO1 METTL21A PLXNB2 BORCS7 YOD1 UNC5B SLC30A6 BRAF EPPK1 NRAS SERTAD4 KIAA1549L CFAP68 NDRG1 IGFBP7 GALNT10 CNN2 SNRNP70 PCDHB5 LNP1 EMP2 ANKHD1 PELI2 WRNIP1 UBL3 IFITM3 SYNRG TSPAN7 DYNC1LI2 PTBP2 EFCAB14 RASSF1 API5 DCTN4 AGAP3 RIMOC1 MAPK1 CD24 IFI6 IMPA1 PPM1H UXS1 BEX4 TRIM2 MBD1 CCND2 FSCN1 PFDN6 IFIT3 RAVER1 BAG4 SLC25A23 POLR3H RPS21 LRIG1 CD109 PLA2G12A SLC35A1 AGAP5 RUNX1T1 NRARP ADAM17 DNM2 FYRD1 WBP1L MLX ABCC5 RC3H2 MTHFD2 DHRS7B SYTL2 NGDN FAM219B SRGAP2 MRPL57 HIC2 LRRC8A ZNF395 SEMA4F ASXL3 CHST11 RPRD1A CNOT6 CDK19 TRIB2 GNS VPS41 HS2ST1 LAMP2 ABCB8 KISS1R PRNP TM9SF1 IFI44L MTERF4 MICU2 DHX30 KLF13 ATXN3 UBE2V1 BECN1 GMPPB DTX3L CDC25A MIA3 ZNF599 CNTNAP3 DNAJB2 AHI1 IFIT5 HMGB3 DCBLD1 BCHE REEP5 KCNMB4 SH3PXD2A BST2 ETNPPL TMEM127 ICAM3 JPH3 ANTKMT RIMKLB ASNS KRCC1 FGF2 RCOR1 FITM2 ARIH1 RAB11FIP1 TMEM138 TAF5L UBLCP1 GNPAT CGA SGK1 LDOC1 PEA15 MSRB3 TSPAN12 CARNMT1 TKFC CCDC125 JAG1 GRAMD2B SLC5A3 NIBAN1 SLC6A8 EPHA4 ANKRD29 GATAD2A ARMCX3 DENND11 RBM33 NDNF FSTL1 RPAP3 PDPK1 VCPKMT GK BCAP29 PDE4A ICMT ARHGAP24 SMDT1 ESYT2 ASCC3 NDC1 BTBD10 SIRAL2 ZC3H8 DHX40 SATB1 PRELID3B SLC25A4 INF2 CENPB E2F5 PMM2 CCDC88A IPO5 RAB3B ENAH SYNGR1 TUBGCP5 ID1 SLC22A5 CARD10 ZNF17 H4C12 PLPP5 LONRF2 DDHD2 PPM1K EIF5A2 PEDS1-UBE2V1 CYLD MREG ACSM3 ALX1 MTHFD2L ZFX ACTA2 TAOK1 HSPA1L BRWD1 RBSN TRIM9 SREK1IP1 TMEM134 SLC16A10 SNX12 CDK3 MAP3K20 AQP3 TMEM94 SMIM7 MKNK1 HNRNPR PDCD4 HAUS8 PEX12 CUL3 SGPP2 SNCA MED6 IFT74 EIF2S3 ZBTB4 USP40 PREX1 HNRNPA3 ARAP2 DUT TTC12 CADM1 VKORC1L1 PNPO USP31 SOCS5 EPN2 AP3M1 ADRB1 SPCS3 ARMC8 NHEJ1 C1orf52 CPNE1 NRIP3 PRRC2C IKZF4 RPL31 QDPR ERI1 DYNC1H1 SCAMP4 KLF12 DUSP12 TESC PHKB COL5A1 ASPH CPT1A ZCCHC12 ARL17A LY6E FZD5 MIER3 PAPOLA PIK3R3 USP54 RNASEH1 LETM1 ASL USP47 FAHD1 MAP3K5 TSFM NXT2 TMEM65 SCML1 NAA15 DHTKD1 NSUN2 OFD1 SUSD1 GDAP1 RPS28 PITPNC1 UTP14A PTPRD OGFRL1 TRAF2 SLC25A20 TMED8 PAK2 ARHGEF39 CUL4B NDRG3 RAB33B C1orf198 POLK KIAA0232 LYPLA2 UFC1 PHKA1 PPIP5K2 RNF213 GLT8D2 ZSCAN26 NARF CMTM3 SUN1 MEF2B GTF2A1L RIDA MICOS10 PRSS12 EFR3B ZNF548 MRPL27 ANKRD37 KDELR3 ASAH1 CAMTA1 FJX1 MAN1C1 IFI44 EIF4E2 CCN2 IRF7 SNN UBE2E3 COX11 QTRT1 YRDC SAMD9 RAP1B EIF4EBP1 TCFL5 SRPRA SLC25A13 STK38L BICD2 HELZ2 USP3 PLPBP ALDH6A1 GCA POLQ C14orf132 CAMLG GDF1 ZNF706 CDK12 PPT2 ZNF286A UBAP2L AMMECR1 MRGBP ARL1 THRA SIGIRR FBXW2 MAPK6 NDE1 PPAT TIMM8B METTL16 ERGIC2 PGAP4 STK25 ATP5F1C CEP78 SOX11 ZNF391 TES GSTO2 HOXA9 INA GPNMB SEMA6D ZNF404 RBM15B LDAH APOC1 TFPI UMPS TRIM22 ZNF346 RBM17 ACVR2B RBPMS SGCB DIDO1 C17orf58 IP6K2 LSM5 INO80C FLRT3 PURG SLC39A14 GAS2L1 TRNP1 LMBR1 ATP6V1F MED21 ATP6V0A1 PEX13 MCCC2 NOP14 CLU SH3BGRL3 FBXW4 NEDD4L TBC1D1 CELF2 CREBRF RAB22A KPNA6 CPEB1 MSTO1 POU4F1 ERAP2 PCDHB6 BMPR2 WASHC3 SCAMP1 NAPG ZSCAN30 WDR91 CCAR1 LSS NUDT7 COLEC12 URB1 RASL10B SP110 SLC45A4 CFAP70 GRSF1 MRPL50 NMT2 DICER1 EMC1 CTIF DNER CMPK2 COPS7B TIGAR GPX3 CFLAR H4C11 SRGAP2C ALDH1L2 TIMP3 RNF14 DLD ASH2L PNPLA4 GNAL TSN RAN INSM1 TMEM183A DCAF7 IFIT1 SHCBP1 SPATS2 ERLIN2 DNAJB6 GORASP2 MAPKAP1 SWI5 HP1BP3 EXOC2 SPAG16 EIF3H ATP5MC3 CPEB4 UBE2G1 LCOR NUP35 HSPA5 TLCD4 ATP7A STARD7 PCDHGC3 ATL3 WDR4 PALD1 XPOT TJP2 FUT8 HEATR3 SSR1 ETHE1 SLC40A1 SYTL5 IFI35 KIF5C NUFIP1 EIF2S1 CERKL ID3 OLIG1 HNRNPA0 SLC35F1 NPRL3 PSMD10 LLPH PLPP6 RAP1A TMEM8B STC2 STAMBP BTG3 RNF11 INSIG1 STRADB ALG10B EGLN3 OSTM1 ZCRB1 NMD3 CIRBP PTGER3 NUCKS1 HDAC2 OLA1 DNAJB4 C3orf52 ABTB3 PJVK B4GALT6 YBX3 GOLGA4 EGFLAM WDR27 SLC36A1 NDUFA6 ATP11A CAMSAP1 NECTIN2 MPZL1 RBP1 IRF9 CASK ACTR3B GNAS TERF1 SLC1A5 KBTBD7 MMD PJA1 SFXN1 R3HCC1 BAG1 PPP2R3C PLSCR1 GGACT CNPY1 SPTLC1 PARP9 ZNF394 MACROH2A1 DNAJA3 TCF3 PLOD2 TMEM107 PPID DCAF6 TBL1X EGR1 TMEM158 FGFR1OP2 ITPR3 KLHL2 RDH11 AGO4 ANXA4 IFI27 PDE4DIP NOG CD47 ADI1 EFHC1 RDM1 GRB10 RIT1 PON2 SIDT2 CAV2 ARF3 EIF2AK2 MRTFB SERBP1 ABLIM1 ADAMTS1 ZDHHC20 BICD1 ERLIN1 SYNCRIP PPP3CB SH3RF1 DNAL1 PCDH10 DENR CYP4X1 EAF1 OBSL1 B4GALT4 DBR1 PIGV SLC2A14 MED1 TMEM18 CASP2 IKBIP LRP2 PDCD10 OXCT1 U2AF1L4 SSX2IP ITPRID2 BRD4 CLEC11A ZNF493 NRP1 GPN1 ENTPD4 PCF11 LRRC23 FGD6 GLB1L SNAP91 PARP12 CCDC50 NME6 DUSP1 RABIF RAB18 PCK2 RNF41 DPY19L1 HERPUD1 SLC17A5 VEGFA MAL2 IGF2BP1 MYOM2 SPIRE1 UBE2D2 ANKFY1 SIAH2 EMP3 TPPP PPP4R2 PBX1 DZIP3 TMED4 SH3GLB1 PPP2R5A PARP14 EPCAM FOXN3 ZNF207 RNASEH2B ARRB2 MARF1 IGF2R GHITM YIPF1 TNC TNPO3 CEP152 CLN8 CYP1B1 EIF4E3 EMC10 FBXO45 PLEKHA3 LMBRD1 CARD8 KCTD10 AGA IFI30 VAT1 CCDC167 NPTX2 LGALS1 FOXQ1 PPP2R1B MIF4GD GALC GNG4 ZNF302 SLC2A12 PTPN21 RIPK1 PNMA2 MICU3 PBX2 NUMB SLC16A6 FOS SGTB IFT22 PPP2R5C MYC SLC7A2 PPP1R14C SERP1 MXRA7 GALNT7 SPAG9 IKZF5 NPTN LACTB2 CSTF2T PARP4 DTD2 SAMD4A SGMS2 PDIA5 TXNDC5 IFT43 CXorf38 CENPI DEMA1 ATP8A1 ATP6V0A2 MED22 MOCS3 TRIP11 METTL9 NEFL RUFY3 ENO2 ST3GAL5 SLC16A1 RNGTT SRSF11

Column: pgen.1003311.s016.xls-miR191_vs_oligonucleotide_contr-gene_modulated_p-value_001_and_Fold_change_1_2_by_the_overexpression_of_miR-191_in_MDA-MB-231_72hrs_after_transfection
Genes (538): H2BC5 PRNP MAPKAP1 NSD2 PLPBP BLOC1S1 GPATCH4 APCDD1 KISS1R TXNIP VRK3 ALG5 KIF9 BICD2 LMBR1 TMEM64 PLEKHA1 SCAMP1 DKK3 NR0B1 HERC3 CDS1 TET1 AGTR1 IER3 LRRN4 BID MGAT4A ADAM9 RPL22 TNFRSF10D CLCN5 EIF3A TBXA2R NAPG NUFIP1 NASP PPP1R1A L1CAM LDLRAD4 SNRNP70 AUTS2 IGFBP3 DYRK2 KRCC1 SYNCRIP ZNF599 HS2ST1 APOC1 BCAT2 SMARCE1 PXYLP1 GSTP1 RHOBTB1 INPP5D PPP4R4 MARCKSL1 PDCD4 HAPSTR1 CD302 PMM2 TOMM34 PDE9A EIF2AK2 NDST1 ANKRD37 PPT2 NDE1 BNIP3L SATB1 PTPMT1 DLC1 SULT1A2 GNAI3 ARRDC4 RASSF4 RTCA LCLAT1 FAM219B GAMT LYPD1 BRAF LRRC8A PCDH10 OSTC ST3GAL5 EDRF1 NUP35 H2AC25 NIBAN1 PPA2 SCN3B CCDC50 GMFB SYNGR2 EZR TRIM6 DCAF1 EXOC2 AMMECR1 ICAM3 STAT6 TMX4 BDH2 ANKRD52 GNG7 PEX13 STYXL1 THAP2 GALNT7 FANCF SGSM1 STON1 ITPRID2 YBX3 YWHAH OGDHL CYFIP2 LIPG TMPRSS2 TRIB2 MAP4K4 TRAM2 LRRC23 HLA-DPA1 ARRB1 LMCD1 UNC5B SLC25A21 RPS21 FSTL1 BTBD7 TTC13 RALBP1 ACACA OSGIN2 ARID5B SMARCD1 TBL1XR1 RIDA CA2 SWAP70 LGR5 SAR1B ATP6V0E1 PIP4K2B ACADSB PRAC2 TMEM245 TBL1X UBE3C BMPR2 ELF5 CEP20 GPM6B SPHK2 FBLN1 C18orf54 SYTL2 ADM ERLIN2 SEC24A GNA13 MCM5 CYRIA PFDN6 GLTP IGFBP5 BCOR MMP24 ZC3H6 EDNRB PKIA TOLLIP HPSE SREK1IP1 PHACTR2 NME5 CNTN1 NDC1 VTI1B CCDC88C CES2 TPM1 SFXN4 FUCA2 ZNF93 OSTM1 DTNA SNAP25 HCCS MMD ECSIT KDM1A LDLR SOD2 SNCA ICMT CEP41 PPP2R1B PELI2 MBTPS1 SSU72 KCNH2 S1PR3 RDH11 AK2 TIMP2 PLEKHA3 ITGA6 MRPS7 COMMD10 SCARA3 CISD1 MAP3K20 SMOC2 NFATC4 WDR5B AGO4 ANKLE2 AURKA HRK SIDT2 LPL AGA PRG4 SNAP23 SNRPC ZNF404 IDI1 SULT1A1 HP1BP3 SLC16A2 OPA3 SLC5A3 CCND2 WDFY1 JPT2 FYN TM9SF3 HILPDA ADH5 LGALS1 SIX2 PRSS23 CLDND2 FSD1 RHEB CTDSP2 GPSM3 RAB4A AKIRIN2 CHST1 SRPRA PHKB MYC TMBIM4 EIF2S2 ZBTB4 RPS23 BECN1 PNN OCRL CHCHD7 MYLK CAB39 TGFBR3 EIF5A2 OLIG1 INSIG1 BOD1L1 UBE4B MRTFB HNRNPR SEMA4F HES5 GPATCH11 MAOB GNB1 TTN H3C7 ATP5IF1 GRSF1 ACTA2 TMEFF2 PON2 NELFCD HMGCS1 EPCAM RNGTT PDIA5 ZCCHC12 ULK2 SCOC EIF3B THRA RABL6 RAB11FIP1 DDAH2 EMP2 TPP1 DNER ENPP2 CDK6 AP3D1 CCDC18 CIRBP NECTIN2 RBCK1 RPS28 EEF1A1 CHPF ZC3HAV1L YOD1 PPIL1 SYPL1 CXCL8 GLA MSI2 WWOX SRD5A1 ITGAE RAB8B GATAD2A GCAT SLC7A1 EGR1 STX6 TARDBP CCNE1 HAND1 ADAM12 PPP1R14C SRPX IGFL2 TMOD2 GALNT6 TMTC4 ELP5 DNAJC19 AASDHPPT CDK14 PLD5 EEIG2 SPARC KNL1 GALNT10 TSPAN4 IFITM3 NDUFA6 ZNF706 BCL11A CLU EEF1A2 CPNE1 BST2 MMP1 TCF7L2 MRPL19 GALNT3 INA SLC44A1 JUN AQP3 B3GNT5 CEP164 MAPK1 UFC1 ST6GALNAC3 KLHDC8B INTS6L YPEL1 ANKRD46 ERCC2 CASP9 CALCB HOXD1 BCAT1 IL13RA1 LIN28B RO60 IFITM2 STAU2 KLHL9 GAL ITGA4 PHTF2 TAF9 SOX4 NEDD4L FZD6 USP25 USP6NL SOCS5 MAP2K1 H2BC12L ZNF17 PCDHB6 CXorf38 B4GALT6 SLC39A14 NMB SLC35B3 SH3YL1 IFT122 MLLT10 CTNNB1 USP31 ALDH6A1 ASPH UROS RNF14 SLFN5 SPART WBP4 LSM5 RNF10 CTSB ZNF512B IPO5 PTBP3 ZBTB18 PCK1 PAPOLA CENPF PANK2 MFAP3L CDC42SE2 SERPINH1 LRRC47 FADS1 RBM24 CD47 DTD2 G0S2 RRAGD MCUR1 EMILIN2 EFEMP1 DENND6A PGBD4 MPI RAB27B INHBE ETF1 UBLCP1 ADI1 RUFY3 SLIT2 LGALS3BP CDC42 ABHD2 STS CDH4 SPEN ELAVL1 CD109 IFI30 OPN1SW PSMB10 ARAP3 SLC2A1 KDELR3 KIAA0232 DPH3 EPB41L4B SERBP1 AGAP3 TCFL5 SLC15A4 TXNDC5 H3C2 SELENOT CCNI TMEM150A HMMR CPS1 SPPL2A CTSF ARHGEF12 BTG3 MAP3K15 DCAF5 PCYT1B SRSF7 PARM1 GRIP1 CERKL NES H2BC9 CFL2 HNRNPA0 ZNF395 DEPP1 FECH AP2B1 TMEM134 NMRAL1 RGS16 SCML1 THRB STAMBP PLCB1 RDX PNPLA4 RTN4RL2 IRS2 LYSMD2 TAF5 SLC2A3 RPL28 PBX1 H1-2 BCAP29 TMEM248 KLHL2 PTPN12 DSC2 DUSP9 IGF2R STAT3 NDNF USP28 RC3H2 SLC25A13 GXYLT1 CTSK PROK2 DLG4 SPATA2 MPST SMARCA4 PNPO RMDN3 SLC6A8 PBX2 PPIF PCDHGA4

Column: pgen.1003311.s016.xls-miR191_425_downmodulated_target-in_red_are_represented_the_conserved_downmodulated_targets
Genes (49): KNL1 EGR1 YBX3 PPP1R14C WDFY1 MRPS7 TRAM2 RIDA SATB1 DTD2 GMFB CEP164 PPT2 SMARCA4 MCM5 CEP20 MAP4K4 EIF2S2 TMEM134 SLC16A2 TAF5 SMARCD1 CDK6 ANKRD52 SLC5A3 SOX4 PNPO LRRC47 SPATA2 NDST1 BICD2 TMOD2 SIDT2 NSD2 ELAVL1 PHACTR2 UNC5B GATAD2A BCL11A CTDSP2 SLC7A1 CCND2 ACADSB TIMP2 LRRC8A USP31 MAPKAP1 B4GALT6 MPST

Column: pgen.1003311.s016.xls-miR191_425_downmodulated_target-Unnamed_1
Genes (486): FOXJ3 MAN1C1 CNTLN TAB1 TOX4 SATB2 PSMD10 UBE2N PHKA1 YRDC DCTN4 RTF2 JADE2 PHF21A ENOSF1 POU4F1 CALM1 EFNB2 MPHOSPH6 ENAH HIC2 SMAD2 IREB2 CBX6 SULF2 FKBP4 PPAT NRAS PSMD12 ACVR1B YBX3 CYP26A1 ERP44 GALNT1 HNRNPD DFFA LITAF TRDMT1 STC2 TSEN15 PRKAG2 B3GALNT1 TRNT1 SLC22A5 PAK1IP1 PABPN1 ZNF655 CLPX OCRL SENP6 UBE2G1 RMDN1 AP1M1 PITHD1 CNOT6L EIF3J GCA CBL PRKAA2 PPM1F PAK2 CREBZF TAF4B GNL3L RSL1D1 TMEM42 EPM2AIP1 RABAC1 DNAAF10 ZNF652 KCTD12 TIMM22 ZNF70 LONRF2 KLHL3 RHNO1 ARMC8 QRICH1 SLC39A10 TRIM9 SLC39A11 SLC16A14 SMC1A MTURN AP3M1 GOLT1B SELENOT C17orf58 STXBP4 PPP1R2 ATP5MC3 CYB5B HDLBP MTPN MIMS1 HDGF NKAPD1 MKI67 SCRN1 MATR3 ABLIM1 ENO1 ZNF529 MAGT1 PHLDA2 VPS36 EIF3H ZNF451 ZNF346 STARD7 NSF NDUFA5 CRLS1 WRNIP1 OARD1 CELF2 FAM114A2 NMT2 SLC25A20 ACTR3 NRARP YOD1 STRIP1 ILF2 MRPS18A SERP1 DYNC1LI2 DNAL1 SERBP1 RNF26 HBS1L SEPSECS ALG10B FAM32A EBNA1BP2 MFSD11 LDHA SMIM14 QSER1 MAP3K20 SIDT2 ATP5PB SNRK MTHFD2 LYRM7 CREM FBXO45 ARHGAP18 SLC7A2 S100PBP FBXO22 ERLEC1 AIDA TRAPPC2 IP6K2 ATP6V1F UBE2G2 LZTFL1 DYNC2H1 NMD3 ANKRD46 ABCE1 CCT2 C21orf91 GLDC EPPK1 ARL17A KPNA3 CPEB1 SYT9 ERCC6L2 METTL8 DPYSL2 EAF1 ANTXR1 MTHFD2L ZHX3 ANKRD27 VAT1 PRDX6 DDX18 DHTKD1 LAMP2 GNS VOPP1 ACVR2B CHRAC1 STK38L QDPR IDH1 ZSCAN25 XK KLHL13 CDC5L PDZRN3 PPM1H PELI3 IPO5 TPP1 LRRC8A FOXN3 REPS2 AFF4 WWC2 TRMT1L NSUN2 F11R UBL3 ZNF514 SMCHD1 PDCD10 TM9SF3 INA TJP2 GLRX REEP5 COQ4 API5 FASTKD3 OGFRL1 EXOC5 TMEM65 RCOR1 SCAMP1 KIAA1549L SYN2 CFAP20 SLC35F2 BTRC GINS1 GRPEL2 IL17RD CMBL RALBP1 SH3PXD2A AP3S2 NR1D2 HABP4 STK25 CNNM3 DDX10 CARD8 ATM RNF11 FAR1 CPLANE1 SCARB2 MYO5A SMIM8 CUL3 SLC38A2 UBQLN1 CHMP2B PIGN BRD9 ABI2 USP28 BDH2 TMEM127 VAMP7 SLC7A1 H2AJ ZNF148 RFXAP PTPRJ VPS26B GCLM RCHY1 LARP4B ARL1 SLC25A36 SRSF11 TIPRL AGL RMI1 BCAS2 ATP11A EIF4E3 RAB31 MAP1B ANK3 SLC5A3 DHFR ATP6V1C1 PGM2 CYLD EDNRA ARMCX3 BEX4 DEK ACADSB TERF1 CDC40 CD47 NOL9 SSX2IP TMEM18 ASB9 ZNF566 CUL4B RCL1 MIS18A UXS1 PPP2CB SPRYD4 DYNLRB1 CEP68 CDC27 CPSF6 EXT2 GDAP1 ARHGEF6 GNPNAT1 NUP210 WNK1 U2SURP SHCBP1 IMP4 CPNE3 NCDN CANX STRADB DPYSL3 C12orf43 UBA6 ELOVL5 KCTD10 EGLN3 LSS ZNF264 RBM33 LRIG1 MAPK6 SEC24C LCOR SAP130 IFITM1 TSN CYFIP1 FNBP1 MAPRE1 NUDT4 PDSS2 TAF9B LIFR PCMT1 PEX12 YARS1 TIMP3 MAP3K5 ALDH4A1 BPNT2 FSCN1 TNC PGK1 RPS21 WDR3 NDUFA10 LDOC1 SOX9 PHYH PEX5 DYNC1I2 ZMAT2 ATP2A2 PURB PALS1 ZNF12 C8orf33 CAMLG NXT2 ARHGAP5 DEF8 HEMK2 PTCH1 NCBP2 SMARCA2 SNX10 MIA3 COG5 VPS41 DHX40 POMT2 USP22 UBR5 LIN7C AGO2 JRK GOLGA4 RBM12 C6orf120 STX17 ACTR8 ATP8A1 SMURF1 URI1 CMTM4 RGS16 MAL2 GHITM KLHL12 BFAR GLCCI1 NFS1 CLASP2 PCDHB5 MAML1 CNOT6 TBL1X ZNF706 EIF1AX IQGAP1 MOAP1 SIAH2 TSPAN7 GATAD1 SLC16A1 TLCD4 CDK12 ESYT2 PCGF5 MID1 AK9 PDK1 CMTM3 CPD JAG1 MARF1 NPM1 TSC22D3 LEPR SLC31A1 HNRNPU KCTD15 GEMIN5 SNAP91 CYFIP2 BRWD1 MRPS6 TTL DICER1 LYRM1 HNRNPA3 SEC62 ZNF423 PAFAH1B2 TMEM109 MN1 C6orf89 PDLIM3 MTX3 MREG THRB DCAF17 MPZL1 PTEN SPIRE1 STMN1 RAPGEF2 FZR1 BCL11A PHKB DMD MRPS25 DIS3L NSD2 RAB1B ADH5 UBR3 PLEKHB2 METTL16 XIAP CCND1 UBE3C DHFR2 KPNA6 ANXA2 FZD1 GLTP FAABTP SLC2A12 TFRC SYNGR1 RAB33B EFHD2 PNMA2

Column: pgen.1003311.s016.xls-miR191_425_downmodulated_target-Unnamed_2
Genes (530): RBM12 PURG ZNF346 CTTN NRAS CPSF6 MAP4 CBX6 PPT2 AGL SOWAHA KPNA3 FAM78A ZNF264 ABI2 PNMA2 NANOS1 MAP9 TSC22D3 TAF9B ZCCHC7 ANXA2 HABP4 PPM1H LBH DCLRE1B MTPN COQ4 RNF216 IL17RD ESYT2 FAR1 ADAT2 TRDMT1 PURB UBE3B ITPR3 VOPP1 PAPSS1 JADE2 CAMLG SOX4 MPST CCND2 MIMS1 RTF2 CUL3 POMT2 ANAPC10 ZBTB21 CREBZF GNPNAT1 DFFB MIS18A GUCY1B1 ENOSF1 MAP4K4 EPM2AIP1 ARID4A RMND5A TIMP3 DNAJB14 TMED10 FOXJ3 SMAD5 MID1 MRPS18A STRADB ENAH NMT2 RAB1B NXT2 GCLM KLHL12 SLC5A3 PDSS2 PHKA1 RAB31 REEP5 PGK1 MPHOSPH6 VEZF1 ANKRD52 BCL11A TBL1X ENO1 C6orf89 METTL16 PAFAH1B1 NCBP2 SLC39A10 SLC38A2 NDUFA10 BCAS2 TAF4B WDFY1 TENT4A AHI1 CDC40 TAF5 SULF2 AMPH SPIN1 ARMC8 ANKRD46 SDHA TRIM9 CALM1 EDA ZNF529 MAML1 DHX40 TSEN15 CNOT6 SCRN1 FSCN1 DMD F11R LARP4B CUL4B STARD7 TMEM134 SLC16A1 DCTN4 RBM33 C17orf58 STC2 MAN1A1 NKAPD1 SMG1 EIF1AX KPNA6 RIDA MIEF1 SERBP1 RCHY1 SNAP91 CARD10 PDZRN3 KCTD10 UBR3 CPNE3 ATP6V1F MTHFD2 ANKRD27 CHRAC1 PHLDA2 PRDX6 SLC7A1 TJP2 CANX HEG1 SIDT2 GINS1 ERP44 EFHC1 HNRNPU ACTR3 VASH1 ARHGEF6 ATP5MC3 PHYH CLCN4 MAP3K20 GLDC HNRNPA3 DPYSL2 LITAF ABCE1 PTPRJ CRLS1 MRPS6 EPN2 TFRC LANCL1 ATP7A RMDN3 SCAMP1 CYFIP2 PALS1 PHKB SNX10 CERS6 GLCCI1 MAPKAP1 SPIRE1 DYNLRB1 CHMP2B MREG CR2 GLRX PCMT1 LPP AQP3 C21orf91 CREM ATF7IP2 MTX3 ELAVL1 WRNIP1 UNC5B ACVR2B CCND1 MAPK6 CCSAP GNAZ LAMP2 STK35 REEP1 DICER1 ABLIM1 OGFRL1 BRWD1 RALBP1 UBE2G1 ATP6V1C1 UBL3 TMEM109 TRAPPC2 API5 CTDSP2 IPO5 SYNGR1 PPAT USP45 SLC25A20 DHFR2 PSMF1 IQGAP1 BTRC UFL1 VAT1 YRDC HEY1 ARL17A OXSR1 U2SURP IP6K2 SLC16A9 STX17 PTEN SSH2 TOM1L1 TRNT1 LIN7C GDAP1 RPS6KA3 ATP11A WWC2 PNPO AP3S2 MAP1B EFNB2 TM9SF3 REPS2 PALD1 FZR1 NMD3 MKI67 ZNF148 FXYD6 SELENOT LRRC47 CEP68 PDCD10 SSR1 PDE4A NRARP UBE2G2 C4orf46 RMP64 EXT2 CD47 SYT9 TTL PTP4A2 MYO5A QRICH1 MIA3 ELOVL5 TPP1 ZCCHC14 POU4F1 DTNA QDPR TMEM127 PABPN1 FASTKD3 FAM32A SENP6 MAN1C1 UBAP2 STXBP4 STK25 RAPGEF2 GNAI1 PIGN ZNF578 MAL2 MTURN MARF1 VPS26B PPM1F DYNC1I2 HOXB9 ZNF706 PPP1R2 CYLD UBQLN1 RPS21 EIF4E3 FBXO22 SLC7A2 CDC5L TLCD4 OCRL RMI1 YARS1 DNAL1 ANTXR1 DHFR ATP2A2 DDX10 FZD1 SOS1 RHNO1 CPLANE1 LDOC1 OSBPL8 PHC2 LEPR ACTR8 SAP130 PDIK1L ACVR1B TMEM18 QSER1 MAP3K5 EGLN3 SPATA2 SMAD2 BPNT2 PCDHB5 USP22 NUDT4 SLC2A12 HDLBP UBQLN2 SIAH2 GEMIN5 PAFAH1B2 KCTD12 DCAF17 LYRM7 PLEKHB2 GCA RCOR1 LIFR CREBBP CAND1 ZBED4 MICAL3 STRIP1 USP28 RNF11 BICD2 CDC27 AFF4 PHF21A SLC22A5 BCAT1 BEX4 WHRN CDRT4 B4GALT6 GMFB ALG10B ADAMTS5 ATP5PB ZNF286A PIBF1 ZMAT2 ILF2 SEC24C SATB1 NSD2 ARHGAP5 GHITM PTGER3 CDCA4 EIF3H ASAP1 RMDN1 VPS41 PEX12 ARHGAP18 LNX2 FOXN3 NPTX2 EIF3B PPP1R14C DHTKD1 SOX9 MTHFD2L DDHD1 UBR5 AK9 EIF3J S100PBP KIAA0930 LRIG1 HLTF PUS7L LCOR ATRNL1 WDR3 TIMP2 LSS PTCH1 CELF2 VAMP7 RDH10 TMEM65 C6orf120 SLC16A2 EPPK1 HNRNPD TSN TNC USP31 ASCC1 GNG4 KIAA1549L PLOD2 RRP1B MTMR12 SSX2IP SMC1A PPP2CB SPAST SHCBP1 GATAD2A TMEM167A BLTP3A FARP1 PTGR3 NSUN2 FBXO45 PPM1E PLPP6 EAF1 PDK1 LRRC8A SEC62 BRD9 CDK12 TSPAN13 IDS ADH5 FNBP1 ARMCX3 ARL1 SRSF11 PAK2 LONRF2 PAK1IP1 PSMD12 CYB5B GOLGA4 SMCHD1 ELAC1 SLMAP UXS1 PEX5 EGR1 INA RAB33B AP3M1 EXOC5 ENTR1 CFAP20 HIC2 ATP8A1 FKBP4 EIF2S2 ADCY1 TATDN3 STK38L CYFIP1 DYNC1LI2 CMTM4 KRAS ANKLE2 DPYSL3 HDGF AIDA SRSF12 TAOK1 YOD1 KLHL3 CLPX ZNF12 CMTM3 AGO2 TERF1 XK TOX4 TSPAN7 PHACTR2 SERP1 PRKAG2 SH3PXD2A NPM1 VANGL1 CBL JAG1 TMEM42 YBX3 SMIM8 DTD2 GNS MPZL1 G2E3 PSMD10 ANK3 FAABTP TRMT1L VPS36 SLC35F2 CPEB1

Column: pgen.1003311.s016.xls-miR191_425_downmodulated_target-Unnamed_3
Genes (7): YBX3 BCL11A LRRC8A NSD2 SIDT2 SLC7A1 SLC5A3

Column: pgen.1003311.s016.xls-miR191_425_downmodulated_target-Unnamed_4
Genes (30): PPT2 EGR1 DTD2 WDFY1 MAP4K4 LRRC47 SLC16A2 TIMP2 ELAVL1 EIF2S2 TMEM134 SATB1 USP31 UNC5B CCND2 SPATA2 PHACTR2 B4GALT6 GATAD2A TAF5 PPP1R14C MPST SOX4 GMFB ANKRD52 PNPO BICD2 CTDSP2 RIDA MAPKAP1

Column: pgen.1003311.s016.xls-miR191_425_downmodulated_target-Unnamed_5
Genes (373): TSC22D3 GLDC BTRC TBL1X CHMP2B SCRN1 EPM2AIP1 HDLBP RALBP1 GNPNAT1 CYB5B PTCH1 NRAS TERF1 KPNA3 MPZL1 CUL3 PHLDA2 STRADB CDC5L DCTN4 LEPR SLC25A20 LYRM7 PHKB HNRNPA3 HNRNPD LIFR SOX9 CALM1 STXBP4 PTEN ZNF264 TPP1 OCRL CBX6 IL17RD WRNIP1 ANKRD27 TSPAN7 FAABTP KLHL3 FOXJ3 WWC2 PPP1R2 CDC27 ARMC8 ACTR3 CANX SRSF11 PDCD10 AGL ALG10B REPS2 CYLD PDK1 PTPRJ CPLANE1 RAB33B MAP3K20 PCMT1 LITAF MAL2 LONRF2 CPNE3 BPNT2 BCL11A TRIM9 MTHFD2L ELOVL5 ILF2 TNC MAP1B DYNC1I2 ATP6V1F LARP4B NSD2 SEC62 FBXO45 FZD1 RCHY1 CDK12 TMEM127 TRNT1 ACTR8 DHTKD1 TSN CDC40 FSCN1 LSS TRMT1L AP3M1 OGFRL1 SLC35F2 QRICH1 PIGN MID1 C21orf91 RAB31 SELENOT SMC1A ADH5 ERP44 MKI67 UBE2G2 EXT2 SERP1 SYNGR1 PRKAG2 ARL17A QDPR TSEN15 STC2 DYNLRB1 SENP6 MTHFD2 LCOR YRDC SEC24C AGO2 SMIM8 SLC16A1 TRAPPC2 FASTKD3 REEP5 TM9SF3 ANXA2 C6orf120 TOX4 KIAA1549L KLHL12 RTF2 DCAF17 SULF2 SIAH2 CREBZF CYFIP1 NDUFA10 LRIG1 STK38L DYNC1LI2 DPYSL2 SLC2A12 PHKA1 ARHGAP18 NUDT4 MRPS18A ESYT2 JADE2 DHFR2 CUL4B NPM1 PAK2 JAG1 GINS1 HABP4 UXS1 SAP130 HNRNPU GEMIN5 NMD3 MTURN VOPP1 BRWD1 ARHGEF6 RCOR1 SLC7A1 FKBP4 EPPK1 NSUN2 PEX5 GNS GCA IQGAP1 BCAS2 MIS18A METTL16 GDAP1 MAML1 RHNO1 SMAD2 HIC2 ZNF12 GCLM MAPK6 YBX3 USP28 EGLN3 AK9 UBR5 DHFR FNBP1 PEX12 PDZRN3 FBXO22 FZR1 RNF11 CMTM3 INA EXOC5 SLC39A10 AFF4 EFNB2 NKAPD1 POU4F1 MTPN IPO5 MTX3 HDGF RAB1B DDX10 UBR3 RBM33 VPS26B NXT2 GLCCI1 MAN1C1 WDR3 TAF9B PSMD12 CELF2 NCBP2 DHX40 PHF21A MIA3 SLC7A2 VPS41 MIMS1 CHRAC1 PDSS2 PPAT EIF3H CPSF6 CMTM4 CRLS1 VAMP7 ANTXR1 BEX4 SH3PXD2A SNX10 MARF1 KCTD10 PURB RBM12 MPHOSPH6 TMEM18 ARL1 ATP5PB TIMP3 STX17 GLRX ATP8A1 SPIRE1 STK25 TMEM109 PCDHB5 PPP2CB DNAL1 AP3S2 RAPGEF2 GOLGA4 CNOT6 MYO5A XK SLC5A3 UBL3 YARS1 NRARP TLCD4 EIF4E3 MRPS6 VAT1 LDOC1 PAFAH1B2 ATP11A ANKRD46 TTL YOD1 LIN7C UBE2G1 ENAH BRD9 ABLIM1 ACVR2B ABI2 ATP2A2 SNAP91 PALS1 TMEM42 TAF4B CREM MREG NMT2 CYFIP2 FAM32A RPS21 PNMA2 PABPN1 SSX2IP RMDN1 COQ4 VPS36 PRDX6 C17orf58 EAF1 SMCHD1 PSMD10 ARMCX3 POMT2 PAK1IP1 ZNF346 EIF1AX SERBP1 KPNA6 CD47 DPYSL3 RMI1 FAR1 ZNF529 TFRC MAP3K5 UBQLN1 STRIP1 SYT9 F11R ANK3 PHYH ATP6V1C1 ZNF148 TJP2 ZMAT2 ABCE1 LRRC8A S100PBP GHITM CPEB1 CLPX CBL SCAMP1 TMEM65 API5 CCND1 EIF3J CAMLG CFAP20 STARD7 PPM1H C6orf89 PGK1 PLEKHB2 ENOSF1 TRDMT1 ACVR1B SLC38A2 SHCBP1 ENO1 SIDT2 IP6K2 CEP68 ATP5MC3 FOXN3 U2SURP ZNF706 DICER1 KCTD12 USP22 DMD AIDA QSER1 LAMP2 PPM1F SLC22A5 ARHGAP5
